Paper: PMC8918544
Gene lists read by software from the paper's tables and supplementary files (Rummagene). Names were converted to human gene symbols, whatever the organism studied; row order is not kept.

Column: fgene-13-834111.nxml--Gene_symbol
Caption: and mRNAs were synthesized by Tsingke (Shanghai, China). The primer sequences were listed in **Table 1**  Primer sequences for quantitative real-time polymerase chain reaction (qRT-PCR) analysisCD27CCL5MYH2DSPFN1GAPDHhas_circ_0115476has_circ_0004792has_circ_0001062
Genes (6): MYH2, CD27, FN1, GAPDH, DSP, CCL5
